Source: Rummagene, which extracts columns of genes from supplementary tables. Genes are given as human symbols even where the study used another organism, and not in the table's order.

Genes (9): BDNF, DRD2, DRD3, DRD4, NGF, NRXN3, OPRD1, OPRK1, OPRM1
Column: CPSR-10-156.nxml--Gene
Caption: **1**  A summary of select genes commonly investigated in opioid addictionDRD2DRD3DRD4OPRM1OPRD1OPRK1synthetic ligandsBDNFNRXN3NGFB

Paper: PMC4155832
